Paper: PMC3738539
Source: Rummagene, which extracts columns of genes from supplementary tables. Genes are given as human symbols even where the study used another organism, and not in the table's order.

Column: pone.0070640.s003.doc-0-Nearest_gene
Caption: of risk allele frequencies among European, Mestizo and Indigenous Mexican populations are shown in **Table S3**  Comparison of Risk Allele Frequencies of 12 SNPs in Mexican Indigenous, Mexican Mestizo and Caucasian populations. (DOC)  Click here for additional data file
Genes (9): ADIPOQ, BDNF, FTO, GNPDA2, INSIG2, KCTD15, MC4R, SH2B1, TMEM18
